Source: Rummagene, which extracts columns of genes from supplementary tables. Genes are given as human symbols even where the study used another organism, and not in the table's order.

Genes (54): ADRM1, ECPAS, PAAF1, POMP, PRKN, PSMA1, PSMA2, PSMA3, PSMA4, PSMA5, PSMA6, PSMA7, PSMB1, PSMB2, PSMB3, PSMB4, PSMB5, PSMB6, PSMB7, PSMC1, PSMC2, PSMC3, PSMC4, PSMC5, PSMC6, PSMD1, PSMD10, PSMD11, PSMD12, PSMD13, PSMD14, PSMD2, PSMD3, PSMD4, PSMD5, PSMD6, PSMD7, PSMD8, PSMD9, PSME4, PSMF1, PSMG1, PSMG2, PSMG3, PSMG4, RAD23A, RAD23B, STRN, UBE3A, UBE3C, UBQLN1, UBQLN2, UCHL5, USP14
Column: 13104_2024_6848_MOESM1_ESM.docx-0-Human

Paper: PMC11295364
